Paper: PMC5812986
Gene lists read by software from the paper's tables and supplementary files (Rummagene). Names were converted to human gene symbols, whatever the organism studied; row order is not kept.

Column: 41598_2018_21211_MOESM5_ESM.xlsx-Table_S1-Human_Ensembl_Gene_ID
Caption: Dataset 1
Genes (545): ANXA3, IDH3A, ERG28, SAMM50, SDSL, PTK2, NOMO1, MRPS18C, NUCB2, ACP6, MGST1, PSMA3, TCF7, PSMD11, CCL19, SRPRA, MRPL19, HIF3A, PPM1K, WDR18, APBB1IP, CPSF2, CEMIP, DERA, MED23, LSS, TMED9, SEC31A, GBP6, FGGY, TMEM186, HNRNPL, FIBIN, ANGPTL2, NR2F2, MTR, FOXO3, GDE1, PPARA, SNRPE, ACTA2, TIMM44, SLC35B1, ZFP36, YBEY, CCDC28B, ANXA11, ATP13A1, SLC30A1, AGK, CHCHD2, NPDC1, HSPE1, DLAT, TMEM64, MRPL41, MTHFS, SCYL3, ALDH16A1, RFPL2, CRELD1, GCGR, SAE1, YARS1, TXNDC8, MRPL1, CTRB1, ASB13, LYN, PGD, ATP2A2, GTF2H4, CEACAM7, ATAD1, NUPR1, NUDCD2, TNFRSF14, TUFM, CNPY3, TMEM97, LMNB1, OXR1, PARVA, PELO, DNAJC11, SLC51A, CTH, NEU3, S100A6, TBX2, DEF6, SEC61A1, RBPMS2, DHCR7, AASS, ABCE1, TMED1, PRPF40A, PSMA5, HCCS, CTRL, CYP51A1, LDLR, SLC16A9, MPDU1, CPB1, FOXC1, MVK, MLEC, TRAM1, PRKCSH, PDSS2, TMED3, SLC39A7, SLC25A39, STIP1, FASN, ITGB2, PPP5C, RRBP1, NR2F1, LMAN2L, GALE, SMIM12, AMY1A, DAO, CDKAL1, WIPI1, FOCAD, SORL1, ID2, SPAG1, CXCR3, PTCD3, SSRP1, PITPNB, PLD1, HOPX, ARF4, DRG1, SQLE, SLC44A2, CYP7A1, GPX2, SNRPB2, COTL1, MRPL12, OGA, GRPEL1, MAGI1, PPIP5K1, CD74, DDX1, SNRPG, SFT2D2, TKTL1, MPEG1, ACAT2, MRPL43, CCDC141, CLUH, MRPS16, ACTC1, ZNF395, DNASE1, SEL1L, DNAJB11, TTLL12, GUCY2C, THOP1, MGST2, HLA-DOA, CANX, NIPA1, AMT, MRPS31, CCDC51, TMC4, XPOT, MRPL35, HLA-DQA1, AMY2A, ENDOD1, C1QL1, PGM2, RIMS1, RSAD2, SI, WASL, RBM24, NUDCD1, PMM2, SLC29A4, RDH12, LRPAP1, CGNL1, QARS1, RASGEF1B, SRM, RNLS, SCG3, TBL2, RBM47, COQ8B, SLC39A8, LMF2, PLXNB2, UCK1, TTC27, IFI27L2, DAGLA, SNRPD2, ACACA, SIL1, PDK2, ADCK1, MYDGF, STT3B, PCMTD2, GNAI2, NUS1, RABGGTA, EPX, RER1, WIPF1, ROS1, MRPL18, CALM2, ACTL6A, SDF2L1, CYB5B, SYCN, NUP210L, SEMA6C, STOML2, TIMM10, SRP14, SLC6A19, ENDOG, SMARCA5, MSMO1, MTIF2, LRRC17, SPI1, ZFAND5, VARS1, ELF3, FRK, UCHL5, JMJD8, SF3B4, THOC6, ARRDC3, MBOAT2, MCL1, CEL, USP14, AMOTL2, TDO2, COX14, DYNLL2, LIPG, LIPA, XPNPEP1, ACO2, CALR3, MAN1A1, SNRPD1, UGDH, TOMM40, EPHA4, TIMM22, TIMM8B, MST1R, CSF2RB, CDH17, USP39, PHKG1, SLC25A32, CYB5R2, MTMR11, CKMT1B, ACSBG2, CCDC134, PHB2, HCLS1, CIITA, HLA-DOB, MAGOHB, CPA4, EBPL, SCD, SF3B5, CHCHD10, HSD11B1L, LONP1, RTN4RL1, MVD, HSPA4, HYOU1, ALG8, CHCHD7, CBS, RNPEP, BCAT1, FKBP14, SDHB, ZCCHC13, NCLN, OPLAH, HSD17B12, DDX39A, STK10, IFT122, PTGES3, PGP, TMED2, HSD17B10, ZAP70, NSDHL, DDX19A, HCK, AACS, PER1, PSMD7, GLB1L3, ERGIC1, GPT, PRAF2, DDOST, ZMPSTE24, CRELD2, G3BP2, ANXA2, SCUBE2, IFI44, CPA1, ZBTB16, SLC5A1, PNPLA2, PIPOX, IL23R, NCF1, AIF1L, ACKR4, COPB1, GFRA3, CHCHD1, GALK1, H2AX, LIPI, CAMKMT, LRRC59, NIF3L1, FOXJ2, TMED5, TRIM29, HMGCR, HSD11B2, IDI2, ILF2, PSIP1, HSPA5, HMGCS1, JAM3, ENDOU, NAV2, SMARCAD1, CYP3A4, HSP90B1, ADIPOR2, COX10, PHB1, IFI44L, PRPF19, COPE, HM13, AKR1B15, FN1, MESD, MANF, PDIA6, SH3BP5, RCC1, PFDN2, HSD17B7, EIF4EBP3, CELA1, SRR, WARS1, ASNS, DNAJC3, IRS2, RCN3, CMPK1, FHL1, CARS1, PPP1R13B, AURKAIP1, ABCB8, ABCF1, PSMC6, PGM3, CTRC, SOCS1, UQCC6, PNOC, GGACT, LSM3, MYL9, LECT2, CPA2, PHF19, HSPA9, LSM6, SIGMAR1, WFDC1, TUBB4B, PRKRA, KRT3, HNRNPA0, SEC13, PRODH, CORO1C, MOGAT1, UBQLN4, RNPS1, SFTPB, DHRS13, TIMM13, SLC25A43, LOXL2, SLC25A48, SHCBP1, UQCR10, FDPS, SC5D, TSKU, THRAP3, MS4A8, DHCR24, TAS1R3, SLC41A1, NT5DC2, NIPAL4, AGPAT5, FABP7, CAPN7, CDV3, HMGB3, TP53INP2, ADSS2, PDIA2, SMC6, CDK5RAP3, PLEKHM1, SEC11A, HSD17B3, NOXO1, TMOD4, CHCHD4, MTMR4, SOX6, TRAP1, IL21R, MRPL33, TGIF2-RAB5IF, SLC6A14, NUP50, EIF1B, SLC27A6, CACNA1G, PRPS1L1, UGGT1, UFC1, HSPD1, MRPL14, PHLDB1, EEF1E1, EXOSC9, FLRT3, SDF2, TXN2, SLC26A3, DPYS, TRIM35, TIMM17A, DHX29, CXCL11, ELOVL6, DPM3, MID1IP1, TXNIP, SPINK4, PPA1, EBP, THBS4, SOX9, GLUL, VSIR, TIMCC, RUVBL2, LDAH, UCHL3, AQP8, LARS1, DDT, PLEKHH3, FTL, INS-IGF2, LRIT3, RDH8, PDIA4, MTSS2, DAP3, CALM1, FOXA3, MX1, MOGS, IMPDH1, LRRC8C, ALG12, IFI27L1, CPTP, KLHL24, MICALL2, PSMD14, CAV1, KRT71, CYP24A1, LAMB1, FGFR4, IPO4, LAP3, SGK1, ABCF3, COX17, SLC16A4, PFN2, SOCS3, H2AZ2, EDEM1, EHF, OSTC, LDHB
